Paper: PMC10208958 (part 2 of 2)
Source: Rummagene, which extracts columns of genes from supplementary tables. Genes are given as human symbols even where the study used another organism, and not in the table's order.

Column: 41380_2022_1937_MOESM1_ESM.xlsx-OTUD7A-Prey_Gene_Name
Caption: levels. The patient mutations showed a general decrease in the number of hits, with 2**6**  Supplementary Tables
Genes (44): ADGRB3, ADGRL3, AFDN, ANK2, ANK3, ARFGEF3, CAMSAP1, CAMSAP2, CCDC88A, CDC42BPA, CNOT12, CTNNA2, DLG2, FAM131B, FAM171B, GRIN2B, ITSN1, KCNB1, KCNB2, KCNQ2, KCTD16, KNDC1, LRRC7, MACF1, MAP3K10, MICAL3, NACA, NOS1, NSFL1C, OTUD7A, PALM2AKAP2, PDE4DIP, PLPPR4, PPP2R2B, RAC3, RBSN, SEPTIN6, SHANK2, SLITRK5, SPTAN1, SPTBN1, TJP1, TXNL1, VPS45

Column: 41380_2022_1937_MOESM1_ESM.xlsx-OTUD7A_N492_K494del-Prey_Gene_Name
Caption: levels. The patient mutations showed a general decrease in the number of hits, with 2**6**  Supplementary Tables
Genes (26): ADGRB3, AFDN, ANK3, ARFGEF3, FAM131B, FAM171B, ITSN1, KCNB1, KCNB2, KCNQ2, KNDC1, LRRC7, NACA, NOS1, NSFL1C, OTUD7A, PALM2AKAP2, PDE4DIP, RBSN, SEPTIN6, SLITRK5, SPTAN1, SPTBN1, STRN, TJP1, VPS45

Column: 41380_2022_1937_MOESM1_ESM.xlsx-OTUD7A_L233F-Prey_Gene_Name
Caption: levels. The patient mutations showed a general decrease in the number of hits, with 2**6**  Supplementary Tables
Genes (18): AFDN, CAMSAP2, CDC42BPA, FAM171B, KCNB1, KCNB2, KNDC1, LRRC7, NACA, NSFL1C, OTUD7A, PDE4DIP, RAC3, RBSN, SEPTIN6, SLITRK5, VCP, VPS45

Column: 41380_2022_1937_MOESM1_ESM.xlsx-PSD95-Prey_Gene_Name
Caption: levels. The patient mutations showed a general decrease in the number of hits, with 2**6**  Supplementary Tables
Genes (139): ABTB3, ACSL6, ADAM22, ADGRB1, ADGRB2, ADGRB3, AFG3L2, ANKS1B, ARC, ARF6, ARHGAP39, ATL2, ATPAF2, BAIAP2, BCKDK, BEGAIN, CACNG2, CACNG3, CACNG4, CACNG8, CALCOCO1, CDKL5, CIT, CPNE8, CSNK1G1, CYTH2, CYTH3, DAB2IP, DAP3, DCC, DHFR, DLG1, DLG2, DLG3, DLG4, DLGAP1, DLGAP2, DLGAP3, DLGAP4, DOCK3, DOCK4, ELFN1, ELFN2, ELMO1, EPS8, ERBB4, EVI5, FAM81A, FASTKD1, FBLL1, FRMPD4, FRS3, GABRA1, GABRA2, GABRA3, GABRB2, GABRG1, GABRG2, GCAT, GRIA1, GRIA2, GRIA3, GRIA4, GRID1, GRIK2, GRIN1, GRIN2A, GRIN2B, GRM7, HOMER1, HOMER2, HOMER3, ILDR2, IQSEC1, IQSEC2, ITM2B, KCNA1, KCNA2, KCNA3, KCNA4, KCNA6, KCNAB1, KCNAB2, KCNJ4, LRRC20, LRRC4B, LRRC4C, LSM11, LZTS3, MAGI3, MAPK3, MTMR1, NCK2, NETO1, NETO2, NFS1, NLGN2, NTRK2, P4HA1, PAK6, PCDH19, PDHX, PLXNC1, PRICKLE1, PRICKLE2, PRR7, PTGR3, PYCR1, PYGM, RING1, RPS6KA2, SDK2, SERPINE2, SESTD1, SH3KBP1, SH3RF3, SHANK1, SHANK3, SHISA6, SHISA7, SHISA9, SLC6A6, SLCO1C1, SLITRK4, SNX27, SRC, STOX2, SYNGAP1, TANC1, TM7SF2, TNPO2, TRNT1, TULP4, TXNL1, UBASH3B, VANGL1, VANGL2, ZDHHC5, ZDHHC8

Column: 41380_2022_1937_MOESM1_ESM.xlsx-Ankryin-G-190-Prey_Gene_Name
Caption: levels. The patient mutations showed a general decrease in the number of hits, with 2**6**  Supplementary Tables
Genes (11): ABI2, ANK2, ANK3, CNOT12, MAPK8IP3, MICAL3, PALM2AKAP2, SCN1A, SPAG9, SPTAN1, SPTBN1

Column: 41380_2022_1937_MOESM1_ESM.xlsx-WTOTUD7A_CC_MF-Genes
Caption: levels. The patient mutations showed a general decrease in the number of hits, with 2**6**  Supplementary Tables
Genes (7): ADGRB3, ANK3, CAMSAP2, ITSN1, KCNB1, PDE4DIP, PLPPR4

Column: 41380_2022_1937_MOESM1_ESM.xlsx-WTOTUD7A_CC_MF-Unnamed_7
Caption: levels. The patient mutations showed a general decrease in the number of hits, with 2**6**  Supplementary Tables
Genes (10): ADGRL3, AFDN, ANK2, ANK3, CAMSAP1, CAMSAP2, DLG2, ITSN1, KCNB1, NOS1

Column: 41380_2022_1937_MOESM1_ESM.xlsx-WTOTUD7A_CC_MF-Unnamed_8
Caption: levels. The patient mutations showed a general decrease in the number of hits, with 2**6**  Supplementary Tables
Genes (10): ADGRL3, ANK2, CAMSAP1, ITSN1, KCNB1, KCNB2, NOS1, PLPPR4, SPTBN1, TJP1

Column: 41380_2022_1937_MOESM1_ESM.xlsx-WTOTUD7A_CC_MF-Unnamed_9
Caption: levels. The patient mutations showed a general decrease in the number of hits, with 2**6**  Supplementary Tables
Genes (8): AFDN, ANK2, DLG2, ITSN1, PLPPR4, SPTAN1, SPTBN1, TJP1

Column: 41380_2022_1937_MOESM1_ESM.xlsx-WTOTUD7A_CC_MF-Unnamed_10
Caption: levels. The patient mutations showed a general decrease in the number of hits, with 2**6**  Supplementary Tables
Genes (10): ADGRL3, AFDN, ANK2, DLG2, NOS1, PDE4DIP, PLPPR4, SHANK2, SPTAN1, TJP1

Column: 41380_2022_1937_MOESM1_ESM.xlsx-WTOTUD7A_CC_MF-Unnamed_11
Caption: levels. The patient mutations showed a general decrease in the number of hits, with 2**6**  Supplementary Tables
Genes (11): ADGRL3, CDC42BPA, CTNNA2, DLG2, KCNB2, NOS1, NSFL1C, PDE4DIP, SHANK2, SPTAN1, SPTBN1

Column: 41380_2022_1937_MOESM1_ESM.xlsx-WTOTUD7A_CC_MF-Unnamed_12
Caption: levels. The patient mutations showed a general decrease in the number of hits, with 2**6**  Supplementary Tables
Genes (8): CCDC88A, KCNB2, KCTD16, NOS1, PLPPR4, SHANK2, SPTAN1, SPTBN1

Column: 41380_2022_1937_MOESM1_ESM.xlsx-WTOTUD7A_CC_MF-Unnamed_13
Caption: levels. The patient mutations showed a general decrease in the number of hits, with 2**6**  Supplementary Tables
Genes (7): CAMSAP2, CDC42BPA, CNOT12, DLG2, SHANK2, SPTBN1, TJP1

Column: 41380_2022_1937_MOESM1_ESM.xlsx-WTOTUD7A_CC_MF-Unnamed_14
Caption: levels. The patient mutations showed a general decrease in the number of hits, with 2**6**  Supplementary Tables
Genes (7): ANK2, CTNNA2, KCNB2, NOS1, PDE4DIP, RAC3, SHANK2

Column: 41380_2022_1937_MOESM1_ESM.xlsx-Supp_Table_5-Gene_Name
Caption: levels. The patient mutations showed a general decrease in the number of hits, with 2**6**  Supplementary Tables
Genes (11): ANK2, ANK3, CTNNA2, DLG2, GRIN2B, KCNB1, KCNQ2, SHANK2, SLITRK5, SPTAN1, SPTBN1

Column: 41380_2022_1937_MOESM1_ESM.xlsx-OTUD7A_WT_and_Mutations-Unnamed_0; 41380_2022_1937_MOESM1_ESM.xlsx-Mutations_FoldChange_OverWT-Unnamed_0
Caption: levels. The patient mutations showed a general decrease in the number of hits, with 2**6**  Supplementary Tables
Genes (46): ADGRB3, ADGRL3, AFDN, ANK2, ANK3, ARFGEF3, CAMSAP1, CAMSAP2, CCDC88A, CDC42BPA, CNOT12, CTNNA2, DLG2, FAM131B, FAM171B, GRIN2B, ITSN1, KCNB1, KCNB2, KCNQ2, KCTD16, KNDC1, LRRC7, MACF1, MAP3K10, MICAL3, NACA, NOS1, NSFL1C, OTUD7A, PALM2AKAP2, PDE4DIP, PLPPR4, PPP2R2B, RAC3, RBSN, SEPTIN6, SHANK2, SLITRK5, SPTAN1, SPTBN1, STRN, TJP1, TXNL1, VCP, VPS45
